Paper: PMC10327284
Gene lists read by software from the paper's tables and supplementary files (Rummagene). Names were converted to human gene symbols, whatever the organism studied; row order is not kept.

Column: media-2.docx-0-Gene
Caption: and 562 males (n=266 for PROVIDE and n=296 for CBC). Participants were genetically homogeneous (**fig. S1**)
Genes (8): HLA-A, HLA-B, HLA-DQA1, HLA-DQB1, HLA-DRB1, HLA-DRB3, HLA-DRB4, HLA-DRB5
